Paper: PMC7145592
Gene lists read by software from the paper's tables and supplementary files (Rummagene). Names were converted to human gene symbols, whatever the organism studied; row order is not kept.

Column: gkz917.nxml--Gene
Caption: reason why we focused on these mutation types, and ES loci, we identified 11 **2**  Exon skipping events associated with mutationsRASA1RB1RBBP7RBL2RBM10RBM11RBM23RBM27RWDD2BSAAL1SAFBSCRIBSEMA6CSIK3SLC44A1SLC6A9SLCO2A1SMARCA1SMARCA2SMARCC1SNRNP200SPCS1STAG2SUPT3HTBL1XTBX3TCTN2TEP1TERF1TNFRSF10ATP53TRAPPC2LTULP4UBE2D3UBE2E1USP40YIF1AYLPM1ZNF512B
Genes (45): AASS, ACADVL, ACE2, ACSL1, ACTR5, AK9, AP1G2, ARAP1, ARAP2, ARHGAP4, ARSA, ATF7IP, ATXN7L1, AXIN1, BAP1, BCHE, BRCC3, BSDC1, C20orf96, CCDC125, CCDC90B, CD44, CDH1, CHD3, CHEK2, CNOT6, COL13A1, COL7A1, COPS3, CREBBP, CTCF, DIAPH3, DLG3, DSG2, EEA1, EPB41L4A, FARP2, FAS, FN1, GCSAM, GLRX3, GNB5, GPR143, HAUS6, PHAF1

Column: gkz917.nxml--Gene_1
Genes (39): HNRNPC, IRF3, KCTD10, KDM4C, LAMTOR4, LPCAT1, LRRC37B, LRRC49, LZTFL1, MAOB, MAP4K4, MCTP2, MET, MFN1, MFSD11, MIB2, MPP1, MSH2, MSI2, MYO9B, NF1, NF2, NSFL1C, OCIAD1, OCRL, ODF2, PACRGL, PEA15, PELI2, PGLYRP2, PHKA2, PIK3R1, PLEC, PLOD3, PPP6C, PROM1, PTCH1, PTEN, RABL3

Column: gkz917.nxml--Gene_2
Genes (39): RASA1, RB1, RBBP7, RBL2, RBM10, RBM11, RBM23, RBM27, RWDD2B, SAAL1, SAFB, SCRIB, SEMA6C, SIK3, SLC44A1, SLC6A9, SLCO2A1, SMARCA1, SMARCA2, SMARCC1, SNRNP200, SPCS1, STAG2, SUPT3H, TBL1X, TBX3, TCTN2, TEP1, TERF1, TNFRSF10A, TP53, TRAPPC2L, TULP4, UBE2D3, UBE2E1, USP40, YIF1A, YLPM1, ZNF512B
